Paper: PMC7147974
Gene lists read by software from the paper's tables and supplementary files (Rummagene). Names were converted to human gene symbols, whatever the organism studied; row order is not kept.

Column: v1.xml-TABLE_3-Unnamed_0
Genes (16): TP53, BRCA1, PIK3CA, MLH1, APC, AKT1, ATM, CDK12, PALB2, CTNNB1, PMS2, PTEN, TSC2, MSH2, MSH6, BRCA2
